Paper: PMC8253269
Source: Rummagene, which extracts columns of genes from supplementary tables. Genes are given as human symbols even where the study used another organism, and not in the table's order.

Column: CAS-112-2792-s005.xlsx-Table_S2-Table_S2
Caption: Table S2  Click here for additional data file
Genes (224): AADAT, ABCD1, ABCD2, ABCD3, ACAA2, ACACA, ACACB, ACADS, ACAT1, ACAT2, ACLY, ACMSD, ACSL1, ACSL3, ACSL4, ACSL5, ACSL6, ACSS2, ADK, ADSL, ADSS2, AFMID, AHCY, ALDH4A1, ALDH7A1, ALDOA, ALDOB, ALDOC, AMBRA1, AMDHD1, AMT, APRT, ARG1, ARG2, ASL, ASNS, ASS1, ATG10, ATG12, ATG13, ATG14, ATG16L1, ATG3, ATG4A, ATG5, ATG7, ATIC, AUH, BCAT1, BCAT2, BCKDHA, BCKDHB, BECN1, BHMT2, BNIP3, BNIP3L, CAD, CARS1, CARS2, CBS, CDO1, CLN3, CPS1, CS, CTH, CTNS, DECR1, DHCR24, DHCR7, DHFR, DHODH, DLD, ECH1, ECHDC1, ECHDC2, ECHDC3, ECHS1, ENO1, FAH, FASN, FDFT1, FDPS, FH, FTCD, G6PD, GAPDH, GART, GCAT, GCDH, GLDC, GLS, GLS2, GLUD1, GLUD2, GLUL, GMPS, GOT1, GOT2, GPI, GPT, GSTZ1, HAAO, HADH, HAL, HGD, HGSNAT, HIBADH, HIBCH, HIF1A, HK1, HK2, HK3, HMGCL, HMGCR, HMGCS1, HMGCS2, HPD, IDH1, IDH2, IDI1, IDO1, KMO, KYNU, LAMP1, LAMP2, LAMP3, LAPTM4A, LAPTM4B, LDHA, LDHB, LDHC, LDLR, LMBRD1, MAP1LC3A, MAP1LC3B, MAP1LC3C, MAT1A, MAT2A, MAT2B, MCCC1, MCCC2, MCEE, MCOLN1, MDH1, MDH2, MECR, MFSD8, MMUT, MTHFD1, MTHFD2, MTHFR, MVK, NBR1, NPC1, OAT, OSTM1, OTC, PAH, PAICS, PARL, PC, PCCA, PCCB, PDHA1, PDHX, PDK1, PDK2, PDK3, PDK4, PECR, PFAS, PFKL, PFKM, PFKP, PGAM1, PGD, PGK1, PGLS, PHGDH, PINK1, PMVK, PPAT, PRKAB1, PRKN, PRODH, PRODH2, PRPS1, PSAT1, PYCR1, RB1CC1, RPE, RPIA, SCARB2, SCCPDH, SCD, SDHB, SDS, SHMT1, SHMT2, SLC14A1, SLC17A5, SLC1A5, SLC29A1, SLC29A2, SLC2A13, SLC2A14, SLC2A3, SLC43A1, SLC6A14, SLC7A11, SLC7A5, SQLE, SQSTM1, STK11, SUCLG1, TALDO1, TAT, TDO2, TFEB, TKT, TPI1, ULK1, UROC1, VLDLR

Column: CAS-112-2792-s002.xlsx-Table_S3-Unnamed_3
Caption: 30% reduction in cell survival rate in both cell lines (Figure 1A and Table **S3**)  Table S3  Click here for additional data file
Genes (43): ALDOA, ALDOB, ASNS, BHMT2, DHFR, FAH, FH, GAPDH, GLDC, GLUD1, GLUD2, GPI, GPT, HAL, HIF1A, HK2, HK3, IDH1, IDH2, LDHA, LDHB, MDH1, MDH2, MTHFR, PC, PDHX, PDK1, PDK2, PDK3, PDK4, PFKL, PFKM, PFKP, PGAM1, PRKAB1, PRPS1, PSAT1, RB1CC1, SDS, SHMT2, SLC2A14, SUCLG1, TPI1
